Paper: PMC10533666
Gene lists read by software from the paper's tables and supplementary files (Rummagene). Names were converted to human gene symbols, whatever the organism studied; row order is not kept.

Column: bmjgh-2023-012600.nxml--Code; bmjgh-2023-012600.nxml--Facility_code
Caption: achieve better incentive coverage, showed comparatively smaller improvements in VL suppression, as shown in **table 3**  Facility-level changes in viral load suppression coverage by proportion of treatment enrolled YPLHIV with no educationF2F5F1F10F8F4F7F9F6F3
Genes (8): F10, F7, ATP5PF, F3, F8, F9, F5, F2
